Paper: PMC4175002
Gene lists read by software from the paper's tables and supplementary files (Rummagene). Names were converted to human gene symbols, whatever the organism studied; row order is not kept.

Column: jm500239b.nxml--PKs
Caption: of the aminopyrazole inhibitors, remaining activity at 10 μM concentration was measured for compounds **4**  Kinase Profiling against a Panel of Mammalian KinasesaMKK1ERK2JNK1JNK2ERK8MAPKAP-K2GSK3bCDK2MELKDYRK1ADYRK2DYRK3PIM1PIM3HIPK2IGF-1RMINK1
Genes (15): PIM3 MAPK9 MAPK15 MAP2K1 MELK MAPK1 CDK2 MAPK8 MAPKAPK2 HIPK2 MINK1 DYRK1A DYRK2 DYRK3 PIM1
